Paper: PMC12221588 (part 2 of 2)
Source: Rummagene, which extracts columns of genes from supplementary tables. Genes are given as human symbols even where the study used another organism, and not in the table's order.

Column: mmc2.xlsx-Genelist_of_SUMOylated_protein-pGBM
Genes (246): SLC1A3 GSN CRIP2 CFL1 VIM CRYM RACK1 VAPA PRDX1 LDHB HBD COX5A OXCT1 EEF2 YWHAZ CAPN1 H1-2 TPP1 GNB4 HSPE1 H1-3 FLNA H2AZ2 TUBB6 CA1 IARS1 ACRV1 H1-5 HNRNPK ATP5PB DMWD EZR GLUL TXN2 FHL1 S100B COL1A1 CA2 RPS3A NUCLEOLIN ATP5F1B HBB ATP6V1E1 HNRNPC PRKCSH SSBP1 PGK1 SLC4A1 TRAP1 ANXA2 SPTBN1 C1QBP SNAP91 YWHAB SYN1 GFAP ATP6V1A HP NIPSNAP2 H2BC15 DHX9 CSRP1 H2AX RPS27A SLC1A2 FGB TNPO2 CAMK2A PRDX3 CKB PLEC NDUFS1 LMNA H3C13 BCAN PRDX6 EIF5A GLUD1 ACSL3 H2BC18 INA VCAN SET AQP4 FKBP4 HNRNPM NCAN ATP6V0C FUS H3C1 H2AZ1 H2BC5 H1-4 ENO1 RPL37A SPTAN1 HSP90B1 MAP4 HSPA8 VDAC2 CRYAB CANX CRMP1 TTR MAP2 SYNJ1 H3-3A PCBP2 TGM2 HSPD1 TUBB AKR1B1 MARCKS HSP90AA1 SYPL1 PDIA3 ACO2 TUBB4A ACRBP NEFM SERPINA1 DPYSL2 ACAT1 CTNNB1 GOT2 WDR1 PRKCA PDHA1 SSB TPT1 MAPT HK1 H2BC10 TF MOG VWA5A HSPB1 AQP1 SYNCRIP FGG MIF CLTC ARHGDIA HSPA5 HBA1 PEBP1 NCAM1 UBE2I VAT1 PTBP1 GDI1 LDHA HNRNPU CLDN11 PGAM1 DYNLL1 ARF3 NACA C3 CNP CCT2 PPIA MYH9 ALDH9A1 PCBD1 KRT8 SH3BGRL APOA1 VCP RPLP0 PA2G4 C4A USP9X PPM1B TXN GPM6A GAPDH ENO2 ATP2A2 PSAT1 EPB41L3 C4B HNRNPL PLP1 ARF1 GNB1 ALDOC CCT4 PKM MDH2 NPM1 SYNPO2 H2BC14 ATP5F1A MAP1B TNR MBP TUFM SOD1 FN1 ATP1A2 MAOB CALR TECPR2 CCT7 COL1A2 HPX HSPA9 GNAO1 ABAT STXBP1 EPB41L2 CCT6A COX6A1 RPSA PHB2 HSP90AB1 ALDH6A1 CALU TLN1 DPYSL3 PRDX2 MDH1 PHB1 TUBB3 ACTN1 IDH3A H2BC9 PARP1 TPI1 TKT ALDOA RPL7A HNRNPA2B1 HNRNPA1 CCT8 FASN ADH5 ALB PPIB SEPTIN2 KHDRBS1 NSF UBA1 RPL9 MT-CO2

Column: mmc2.xlsx-Genelist_of_SUMOylated_protein-sGBM
Genes (401): CRYM BLVRB SLC4A4 H1-2 SPTBN1 LAMP1 MDH1 APEX1 H3-3A TICRR MAP2 DGKA TGM2 ABI2 SOD1 NEFM RPN1 APMAP CA1 SFXN3 GSN CTNNB1 APOH RAP1B SEPTIN3 ARHGEF40 HBB PGAM1 RPSA EEF2 CAMK2A CCT4 MKRN2 GLUL PRKCSH STK24 RPS27A LDHB ATP5F1A HINT1 CNP PA2G4 TECPR2 NDUFS1 MBP KHDRBS1 SPTAN1 ANXA1 DYNC1I2 C4B HSPA9 NACA TPI1 EIF5A CCT8 MAOB ATP6V0A1 NCAN HSPA8 LRP1 NDRG2 SYPL1 GNB4 NAP1L4 PSMD4 FH TNPO2 PSMA3 CALR SERBP1 SERPINA1 APOE IDH3A H2BC9 MT-CO2 MDC1 TAGLN2 COL1A1 HDLBP CLDN11 RARS1 PDHA1 ADH5 RPLP0 SSB APEH USP9X CSRP1 CAPN1 STXBP1 TOMM20 HNRNPM GAS2L2 CANX SCRN1 SAR1A DDAH1 H2BC10 GNB1 GNG5 SPARCL1 CFL1 SERPING1 DHX9 EZR DBN1 MYH9 CA2 NSF MAP1LC3B RPL9 SLC1A3 PTBP1 RAN MYL12A RPS23 CRIP2 CCT2 EIF2S3 PRDX2 MAP1B ATP6V1F MARCKS BPNT2 H2BC18 ALDH6A1 HIBCH MSTN PLP1 TUBB6 TLN1 GAA PSAT1 NARS1 HNRNPC SYN1 ACRV1 CALU COX5A RANBP1 ANXA2 PHB2 FABP3 DMWD VAPA TRIM25 AKR7A2 PRDX1 TTR PRDX6 CLIP2 SKP1 BAG3 LSAMP CLTC HSPD1 PLEC CAPZA2 TXN2 MUC3A YWHAB RACK1 ADD3 TXN H3C1 EGFR TUBB4A SLC1A2 GNAO1 DTD1 PARP1 ALDH4A1 DPYSL3 INA GLUD1 RPL37A ERI3 HSPA5 TPM3 HAPLN1 NT5C2 CKB MCM5 PRPF8 AQP4 LDHA DEFB130B PGK1 FN1 ECHS1 ACO2 SKI HSPE1 ALB SET VCP STK26 H2BC14 NIPSNAP2 C4A HP APOA1 CRMP1 GOT2 RPL17 RPL7A ARF1 BCAN PPIB ATIC GNA11 UBA1 H2AZ2 AQP1 H1-0 PON2 ATP5PB PPIA CNDP2 GSTM3 ACRBP GPM6A YWHAZ HSP90AB1 GAPDH COX5B LANCL1 C1QBP VCAN PLS3 HK1 CTTNBP2 UBE2I HFE H2BC5 H1-3 HBA1 TARDBP CCT6A ALK TPT1 DEFB130A COX6A1 MIF PPP2R1A TUFM ALDH9A1 RPS7 PPM1B CCT7 ALDH5A1 RPL8 HSP90B1 VDAC2 C3 IARS1 MDH2 GLG1 PIN1 SNRPE ACSL4 PEBP1 SNCG TPP1 ALDH7A1 ATP1B1 HNRNPL LAMC2 MT-CO1 RBBP6 RPS3A RAC1 STK25 ATP5F1B CNTNAP1 EIF3D SFXN1 FUS SPARC PHB1 NCAM1 NUCLEOLIN APOD ATP6V0C EPB41L3 H2AX KPTN CLIC4 NDUFA8 WDR1 ALDOA MOG TNR PEA15 MAP1LC3B2 TNPO1 IGSF8 PRKCA BZW1 HSP90AA1 ATP1A2 FGG PPP1R14B H1-5 GDI1 SSBP1 ENO1 ALDOC ACTN1 SYNPO2 GNL1 FGB ALYREF VWA5A SIRPA EIF2S3B GFAP TTYH1 PCBD1 H2AZ1 COL3A1 ARF3 PKM PTPRZ1 S100A13 SF3B2 SCARB2 TUBB VIM H1-4 ARHGDIA ACSL3 NCDN WDR81 CRYAB NPM1 RAP1A SLC4A1 SLC6A1 FHL1 H2BC15 H3C13 CADM3 ECH1 HNRNPU ATP2A2 DPYSL2 FASN KRT8 PGM3 PCBP2 FLNA EPB41L2 ARHGDIB MAPT S100B COL1A2 OXCT1 SEPTIN2 GLO1 ATP6V1E1 AK1 HPX SERPINH1 SYNJ1 AP1B1 TRAP1 DHX15 ASPH LMNA VAT1 FMN2 TKT ABAT HNRNPA1 DYNLL1 EXOC1 ABCA13 KRABD2 HAPLN2 HBD RPRD1B HSPB1 MYL12B SH3BGRL FKBP4 SYNCRIP TF PRDX3 ATP6V1A MAP4 ENO2 ACAT1 HNRNPA2B1 AKR1B1 ARAP1 HNRNPK PDIA3 TUBB3 TSPOAP1 SNAP91

Column: mmc4.xlsx-Supplementary_table_3_SUMO_pred-GENE
Genes (861): CORO7 CBR1 RPS8 CNTNAP1 SERPINA3 LETM1 ALDH18A1 COL2A1 EEF1B2 PYGB HAGH AQP1 ERLIN2 EEF2 DDX21 TRIM25 ATP5F1A CTSB PGK1 HDGF PSMA5 TPM3 TUBB3 HINT2 DIP2B SYNGAP1 TRAP1 COL6A3 PEA15 SRC HIPK2 TF YTHDF1 FGB ATP2B4 ARID5B EPB42 HNRNPF DARS1 DNPH1 ALCAM MYH9 EIF3D MT-CO1 CNDP2 AP2B1 PEG10 TUBB6 CTBP1 FMNL2 P4HB KCTD12 GNL1 RBM12 XRCC6 PRMT5 EEF1D RTN3 PHB2 PSMD6 COX4I1 CAD SH3GL2 PCBP2 MSTN NCAM1 MAL2 CAPN1 CKB SNAP91 NCDN PRPF8 RBP1 RPN2 ATP8A1 MATR3 ATP1B1 NIPSNAP2 CHCHD3 ACSL4 DDX19A MYO6 SEPTIN3 NAP1L1 ACTA2 UQCRC1 KRABD2 HSPH1 DDX3Y FHL1 H1-0 GDI1 CAMK1 ABAT CAPN5 PSMD3 TOMM40 SEPTIN9 ACTN1 GANAB YES1 BRD3 CSRP1 APEX1 DPYSL3 RPS4X C9 ME1 BIN1 GFM1 GGA1 COPA BAG3 DNM1 CLTC TUBB4A PITPNB HNRNPR DYNC1I2 ATP6V0C PSAT1 SKP1 DUT OAT GAA BCAN MED24 SLC25A4 GNAS CTTNBP2 C4A SFPQ UFC1 CBX3 PSMB4 SELENBP1 TMOD2 AP1B1 SPTBN2 BCAP31 SLC1A2 BZW1 HADH EPB41L4B RPL6 C5 CA2 PAICS RECQL GNA11 TJP1 KIF5B ABI2 NIT2 FH SEPTIN11 ASAH1 PFN1 ARHGDIA NID1 FOXQ1 PGD COL12A1 OPA1 LAMP2 MCM3 HIBCH PTGR1 COL4A1 NUTF2 PGRMC1 TBCA MINDY1 NUMA1 RANBP1 HNRNPK TLN1 MAOB APOA1 MUC3A FLOT2 ARHGEF40 TPI1 RAB5C PKM ALDH7A1 HNRNPA1 ERI3 DDX6 PPM1B SOD1 XPO1 LMNB1 FN1 HSPD1 HCFC1 CAPN2 BTF3 VCP SNRNP200 OGDH SEPTIN8 RAC1 TOM1L2 RPA1 MCM4 GDI2 PDIA3 RALA CAMK2A GATD3 ALDH5A1 STK26 COL1A1 G3BP2 ATP5IF1 SHMT2 ATP1A3 DDX3X TAPBP WASL PARP1 COL3A1 HINT1 ATCAY EPHX1 GLO1 PSMB6 TCP1 USO1 GART EEF1G PRDX2 COPB2 TUFM ADD1 PRDX6 RPN1 CORO1C PA2G4 AMPH MTCH2 SERPINH1 FUS SOD2 GPS1 PTBP1 KHDRBS1 TICRR LMNA RAB3C IDH3A CRMP1 ATP5F1E VCAN FKBP1A GSTO1 COPG1 INA GNAO1 DGKA MAP1S HNRNPH2 MARS2 APOA2 ANXA11 PSMA7 EIF2B1 DLST MORC2 NANS CAMK2D PTGDS NPTX1 AKR1B1 NEFM EEPD1 HK1 TARDBP GFPT1 EPN2 CTNNB1 PGM1 UBA1 SYTL2 GSTP1 RPLP0 RACK1 TNPO2 EGFR DTYMK TUBA1C CANX VAPA HNRNPH1 SUPT16H DMTN SYP RCC1 EXOC2 KRT9 RPS14 DHX9 DPYSL4 CCT8 GCN1 H1-3 SCARB2 L1CAM HM13 KRAS ZNF888 IARS1 PSMD10 KPTN VAPB AHCY NDRG1 HUWE1 MCM5 NSD3 PCSK1 YTHDF2 MAP1B CRIP2 RTN4 AP2M1 HADHB SF3B1 STK24 VDAC3 LDHA PRKDC ACSF2 IDH3G HSPE1 PAFAH1B2 ECI2 PSD3 PSMA2 RPS3A LDHB HSP90AB1 DDX17 GMPS SNCB VDAC1 METAP1 PDIA4 HP NME2 PDHA1 NIT1 MYH10 GLOD4 DHX15 SYN1 ABCA9 CSNK2A3 HNRNPM NAP1L4 RUVBL1 RTCB HNRNPAB EPRS1 MAP4 AHNAK APOD DKC1 PABPC1 TUBB2B RPSA PFKM MARCKS HSP90B1 GNB1 SERBP1 RPS15 DDX39A ITIH4 IMMT HNRNPA3 ALDH4A1 NES PTPRZ1 EIF2S1 SYTL4 CALU PADI2 CORO1A ITSN1 PDIA6 MAPT SKI ALDOA QDPR ATP1A2 LARS1 HSPA9 MYH11 ACTN4 CLDN11 HMGN2 ENDOD1 XRCC5 NDUFA8 ATP5F1B FABP3 FMN2 HMX3 KTN1 BSG HSPA12A PRDM15 HP1BP3 GSN COL18A1 LAMC1 VPS35 CCDC47 USH2A ACLY EIPR1 RRM1 KLC1 NCOA7 LAMP1 RPL3 SLC4A4 GLUD1 RPL15 ARHGDIB CP DNAAF10 AQP4 OPTN DNAJC6 EPN1 EEF1A1 MAP1A RPL23A LLGL1 ACSL3 SFXN3 GALNT2 PSMD7 MKRN2 SEC61A1 SYN2 COPS4 LMNB2 RPL17 NAA15 DDAH1 ACTN2 RBBP6 SYT5 DPYSL5 ARF4 EIF2S3 CNPY2 PRPF40A ADAM23 TPPP SNCA ACTG2 ZFR XPO5 ANXA2 AIMP1 ADNP DNAJA1 PPP2R2A PPIF PLS3 HPX RUVBL2 SCRN1 ILF3 NIPSNAP3A TUBB2A SND1 ESD MRPL9 APEH GORAB ACTR1B AGAP3 STK25 CBS HNRNPL USP9X ABCA13 EPB41L2 WDR81 PSMD12 SIRPA LRP1 HSPG2 FKBP4 ALDH6A1 NARS1 NCAN CTNNA2 MYPOP LSAMP TXN2 CAPN10 IDH1 U2AF2 ASPH PRSS1 ATP6V1B2 KRT13 TKT PPP3CB XIRP2 MDH2 PSMC5 ACAT1 SYNCRIP ATP1B2 GTF2I SFXN1 DMWD GOLGA2 TNR TARS1 TMEM97 EIF5A SSB TSPOAP1 PFKL NEO1 VWA5A TOMM70 NAV1 MOG COPB1 NT5C2 ALK NUDC FKBP2 HNRNPA2B1 MCM6 HNRNPC ACOT7 IGSF8 WBP2 EPB41L3 SPTB VDAC2 H2BC14 HDLBP MTHFD1 LTA4H DDOST PDHB GNAI2 CDC42 SP1 EIF3E PPP1CA COL1A2 GSPT1 TUBB SEPTIN2 CCT6A NEFL NPTN VAT1 HNRNPA1L3 DLAT UPF1 HYOU1 DCTN2 MAST1 KMT2D AKR7A2 RPL7A PALM HNRNPD EIF3B F2 OXCT1 TTC1 NONO TPT1 FGA ENO2 NAMPT GFAP PCBP1 APOE ANK2 CHD4 PSMA6 EXOC1 CHL1 PIP4K2C GOT2 CRAT PRRT2 ANP32E SERPINC1 SPTA1 ACTR6 GPD2 PRKCA UBE2L3 RAB3A ELOC RP2 C1QBP ANXA1 SLC1A3 FLNA ILF2 TMED10 EIF4G1 PIN1 SAR1A CDK18 CNTN1 HMGB1 SRM ALDOC DDX39B CYBC1 IARS2 DYNLL1 CRKL SMC4 GARS1 CALR KRT8 PARK7 TECPR2 DYNLL2 GOT1 NIPSNAP1 HNRNPDL SMC3 PEBP1 CCT4 MAPK9 TRIM28 NACA SLC25A12 KIF5C SPTBN1 C3 SF3B3 SNRPE LOC102724023 CRYAB ATP6V0A1 CAPG KPNB1 NPLOC4 MAG OTUB1 DCTN1 ASNS NPM1 XPNPEP1 FN3KRP ATP1A1 CCT3 LRPPRC CCT7 ANXA6 ECI1 PLCH1 SYT1 HADHA GAS7 NFASC NDRG2 BPNT2 CCDC33 A2M PRDX3 IPO5 GAPDH CAPZA2 PPP2R1A RBM25 CCT5 PHYHIPL AP2A1 ENO1 MDN1 RARS1 CRYM SLC3A2 TNC TSG101 PRKCSH PSMD4 PRKAR2A SYNPO2 AK1 ACOT2 MAP1LC3B2 EIF4A3 PPP1CC KBTBD11 PSMA3 SEZ6L2 GAS2L2 VAT1L SET CLIC4 PLIN3 CPT2 CADM3 SMARCC1 ANXA7 MDC1 LAMC2 NUTM1 CAP1 ATIC RPS2 MUC2 TST ALDH2 ACOT1 ACO2 ATP6V1F HSD17B12 UGGT1 DDX19B EIF3K HNRNPU FNDC3A ATP6V1A RAN MAP2K2 AARS1 ALDH9A1 IQGAP1 EZR HSPB1 SPARCL1 MAP2 EIF2S3B NAPA KHSRP PPP5C COL25A1 TXN VIM LRCH2 NEFH HBA1 SUCLA2 HSPA4 PPIA PSMB3 TGM2 RPS7 FGG CSNK2A1 MPI A1BG MECR SLC4A1 PPARA NDUFS1 SLC6A1 ALB AP2A2 MT-CO2 YTHDF3 MT-CO3 UBE2I SUCLG1 DPYSL2 NPEPPS IPO7 GNB4 PGAM1 FASN CLIP2 PWP1 FXR1 DBN1 STXBP1 ADH5 MAP1LC3B BLMH CKAP4 APMAP ARPC1A SURF1 APOH CNP LGALS3BP EIF4A1 UGP2 WDR1 EFTUD2 SYNJ1 CCT2 PRDX1 MDH1 SRSF1 GALC CFL1 MAT2A CENPF SIRT2 GLG1 ADAM10 PCNA HSPA5 ARAP1 PHGDH ATP2A2 CPT1A NSF IGF2BP2 ANXA5 FKBP5 CPB2 GBE1 PRMT1 ADD3 NUCLEOLIN MAPK1 RPL12 PPP1R14B C4B FOXK1 DDX42 HYPK CFB DSTN DTX2 PGM3 COL6A1 ATP5PB LAP3 PSMD11 PON2 ASXL1 SPTAN1 SERPINA1 TTYH1 SF3B2 EIF5 PLEC TWF1 ACRBP TNPO1 LASP1 CIRBP HSP90AA1 DYNC1H1

Column: mmc5.xlsx-LGG_vs_NB-id; mmc6.xlsx-Uniformly_up-regulated_molecule-LGG_vs_NB
Genes (247): ADH5 SNX7 RUVBL1 ARPC5 HNRNPD CCT2 MTM1 C1QB TEX10 WDR77 CLU CLPP VCP FYTTD1 APMAP PTPRZ1 VWA5A RDX ILF3 PGM3 DHX9 DDX19A LSM5 GGT5 PGM2 BCLAF1 PPP1CB SEC13 ACLY SRSF1 NUP43 RCOR1 VAV2 LAMP2 PGPEP1 GNA13 ORC4 TRAF6 SYPL1 BPNT1 RP2 HNRNPR HNRNPH1 BBOX1 FBXO21 TXNDC17 PRKAG1 CTNND1 DDX60 ILF2 DDOST RPL22 SLC3A2 ACOX3 B3GLCT RPN1 LTA4H PARP14 TSN AURKB PAICS CENPB PGAM2 PGLS GSPT1 AKR7A2 ATP6V0A2 MAPRE1 GPX1 STK38L GOSR1 CNN3 YWHAQ AKR1A1 MYEF2 SCIN SURF4 CANX NUP37 MIX23 ABCE1 HNRNPA2B1 PI16 COTL1 PPP1CC ZMPSTE24 P4HB RCN1 SRR HNRNPU AHCY PNP PDIA3 PDIA6 PIGU UBA7 ACTB SEC14L2 AIF1 KPNB1 EIF3B HNRNPK RHOC NADK2 EIF2S3 POLA2 HSPA5 SNX2 EMC10 GALK2 CBFB PON2 DYNLT1 DNAJC17 COMMD2 SNRPD3 CPSF6 TAX1BP3 NUP107 GANAB MAPK1 CAPZA2 NUDT12 RBBP9 RPN2 CBX8 SF3B4 DERA TMED7 POLR2G LPCAT1 ANP32A PRKCSH UBE2H SERPINB6 NAGK DDX39B CTSD U2AF1 HNRNPUL1 PSMB1 FERMT2 FBP1 DARS2 DDX3X LRRC8D SNTB1 TNC CDH2 ABHD14B MAP1LC3B2 XRCC5 DPH5 PAK2 JAGN1 BZW1 PSMA2 SDCBP KHDRBS1 PIK3C3 PDE12 SUV39H1 RPS2 EIF4G2 LMCD1 LAP3 LYPLAL1 TRIM28 ITGA6 FNTA BTF3L4 PCBP2 CTNNA1 SLC25A13 EGFR CALR PLCD1 TAF15 HSD17B10 TPRKB PFN1 SNRPE TWF1 LRRC59 ATPAF2 RNASE6 BCKDHB PARP9 SMAD4 ANXA5 LAMTOR3 COPA EPHB3 RNH1 MRPL49 MAT2A RAB29 USP8 ITPA CCT5 TPP1 FNTB SSR1 CLIC4 GSN SPC25 WDR1 RAB5C AQP1 CNPY4 TRAM1 SNX6 CD44 EMC3 TKFC GLB1 DDAH2 STAT5A IL4I1 EIF6 SYNCRIP NCKAP1L CD14 PTN PARP1 BRPF1 SNRPB2 DHFR EFTUD2 RUVBL2 PSMA7 VSIG4 PLXDC2 CBX5 PARS2 GNG5 VAT1 UBA2 TIGAR HM13 DPP3 HNRNPA3 U2AF2 RPS19 POU3F3 PDIA4 PBDC1

Column: mmc5.xlsx-GBM_vs_NB-id; mmc6.xlsx-Uniformly_up-regulated_molecule-GBM_vs_NB
Genes (117): DDX60 IQGAP1 GGACT HP SPATS2L URB1 GAA CLIC1 RPN1 QSOX1 SLC12A9 SNRPD2 RPA3 A2M IFT25 SLC27A3 BZW2 S100A11 TRAM1 CANX RCN1 CD44 TAGLN2 IGLL5 MSN EIF4G2 TMED2 PRKCSH REXO2 NES VSIG4 MMP2 AQP1 PSAP PDLIM3 COPB1 LPCAT1 LRRC59 RNH1 CD109 PLIN2 SUMF2 DHX37 SERPINA1 U2AF2 LRG1 PPIB SLC39A14 TPRKB LRWD1 IFI35 ACP2 PDIA3 RPN2 ACTB PSMD11 FEN1 DHRS7 MRPL22 ANXA1 WDR4 CNPY4 LSM5 HEXA COTL1 MYADM FKBP10 ANXA2 LAMTOR3 PLXDC2 HSP90B1 CDK6 PREB CD14 SRSF10 CARHSP1 PTPN6 GLB1 PDIA4 SERPING1 VIM GSN ANXA5 C1QB C3 HSD17B8 C1QA IKBIP CHI3L1 BLVRA TPP1 CSK PFN1 EMC10 HSPA5 CDC42 FBLN1 VWA5A FBP1 SERPINA3 PTRH2 SNRPD1 NUP85 MCM6 LGALS3 LAP3 P4HB XPO5 CSRP2 GANAB PSMA2 VAT1 AKR1B1 SDCBP MRC2 CYP27A1 EIF3M

Column: mmc5.xlsx-Glioma_vs_NB-id; mmc6.xlsx-Uniformly_up-regulated_molecule-Glioma_vs_NB
Genes (263): GSN POLA2 HADH PFN1 PGM2 GSR LRWD1 TRIM28 RPL10A DDX3X CD14 ACTB SNX2 RDX IFI35 TAGLN2 PIGS TLN1 HNRNPK FKBP10 P4HB TXNDC17 PGPEP1 AHCY SLC39A14 NME2 PRCP RCN1 PARP14 FYTTD1 NONO PON2 CLIC4 FEN1 VCP CDK4 HNRNPR HMGB3 PDIA4 RAB5C RPA3 VWA5A TPRKB C3 APMAP LPCAT1 PRDX4 DHFR CENPB PTN CALR GMPS KPNA4 S100A11 ZNF207 TMEM43 HNRNPAB ERH SNRPD3 RPN2 COPB1 PPP1CB GYG1 AKR1B1 HNRNPA2B1 CARHSP1 RP2 PTRH2 LMAN2 HSD17B10 DHX37 TXNDC12 HSP90B1 PTGES3 EIF2S3 MRPL3 EMILIN2 DDAH2 DNAJC17 VAT1 ACP2 SSR1 UBE2L6 DHX9 MRPL49 CNOT2 CBFB MAPRE1 RNASEH2A PRKCSH MSN GPX1 LAP3 TIGAR DAD1 ATG3 ANXA1 CD109 RPS5 C1QA SERPINA1 BPNT1 CANX SNRPB COMMD9 SRSF1 EIF3M DDX39B CNN3 PSMA7 PARP9 CNPY4 PPIB UBA2 SERPINA3 TWF1 MAVS EFTUD2 BZW1 DHX15 PCBP2 EIF3B GLB1 GSPT1 AK2 DYNLT1 COPG2 RNASE6 ARPC5 PPP1R8 SRR MMP2 CAPZA2 PSMB1 LRRC59 COPA CTNND1 PARS2 SYNCRIP COTL1 NAGK VSIG4 SYPL1 ANXA2 BTF3L4 CBX8 RPN1 THADA SLC12A9 TEX10 PDIA6 CPSF6 CNN2 PGLS KPNB1 HSPA5 MED27 ABCE1 MOSPD2 RUVBL1 CLIC1 AURKB RANBP1 XRCC5 ANXA5 TMX1 MRC2 VAV2 SMAD4 SNRPD1 A2M KHDRBS1 WDR1 RBBP4 EIF4G2 RPS2 CASP6 NUP107 ZMPSTE24 ITPA EIF6 EMC10 LSM5 LSM2 TXNDC5 PSMC4 U2AF2 FLAD1 PLCD1 HNRNPA3 EPHB3 UBE2I DERA C1QB SNX7 TSN RPS15 PTPN12 PIK3C3 RCOR1 UBR7 RUVBL2 CLU LAMTOR3 HSD17B11 RAB29 LYPLAL1 PRKAG1 AKR1A1 FNTB PBDC1 B3GLCT FBP1 PLEK PSMA2 HNRNPD AQP1 ERP44 TRAM1 MYL6 BLVRA GANAB RHOC GLIPR2 FNTA SNRPE HM13 SLC25A13 SEC13 DDX60 JAGN1 PDIA3 PPP1CC DAP3 DPP3 LAMP2 PLXDC2 PGAM2 CLPP SUMF2 CCT2 PABPC4 GGT5 NUP43 LIPA FERMT2 CNIH4 MAGOHB SCCPDH CD44 TPP1 LMCD1 IDH1 UGDH RPL18 HEXA POLR2G ILF2 AIMP1 SDCBP PTPN6 RPS16 RPS10

Column: mmc6.xlsx-Union_molecule-PTPRZ1
Genes (391): FKBP10 PRDX4 SPATS2L MTM1 GPX1 PREB LRG1 MAT2A HM13 B3GLCT SLC3A2 FNTA C3 TEX10 MRC2 MED27 MAVS PSAP MRPL22 URB1 RPA3 P4HB LPCAT1 MMP2 CTSD PPP1R8 KPNB1 PDLIM3 MCM6 EIF2S3 PAICS GNA13 LMCD1 ACP2 RPN2 TAF15 GAA NUP107 LSM5 ANXA5 SDCBP GALK2 PTRH2 PDE12 PSMB1 U2AF2 SUV39H1 SYNCRIP HSD17B10 CD109 SLC39A14 CLIC1 TXNDC12 DDX60 PARP14 AK2 EMC10 CYP27A1 EIF4G2 GLIPR2 CDC42 ATP6V0A2 CSK IQGAP1 RBBP9 BZW2 SURF4 POU3F3 CLPP HSPA5 PI16 PIK3C3 PCBP2 DAD1 MYEF2 NONO SNX6 CDK6 VWA5A ILF2 LIPA ZMPSTE24 AHCY HSD17B8 STAT5A NAGK ILF3 ATPAF2 WDR4 CSRP2 DDX19A PGLS WDR77 XPO5 FLAD1 ADH5 PBDC1 ATG3 VSIG4 PFN1 PLEK CENPB ACTB SMAD4 GMPS TAX1BP3 UGDH CNOT2 UBR7 POLA2 ANXA1 ABCE1 PTPN12 FEN1 MAP1LC3B2 RP2 HNRNPD EPHB3 PON2 PTN TWF1 RANBP1 RPS15 DAP3 VIM IGLL5 KPNA4 IL4I1 SNRPD1 DHX15 ZNF207 DNAJC17 PGM2 FBLN1 RAB29 FYTTD1 EIF6 COTL1 SRSF1 UBA7 DPH5 AKR7A2 SPC25 DDOST LYPLAL1 RPL10A NME2 SNRPB2 VCP CBFB TNC PTPN6 TLN1 ARPC5 SNRPB HNRNPH1 POLR2G WDR1 CASP6 NCKAP1L HNRNPK S100A11 ACLY CCT2 MAGOHB MAPK1 CBX5 SCIN UBE2I CTNND1 SYPL1 MYADM PDIA4 CNN2 PLIN2 GLB1 PTGES3 RPS10 TMX1 NES RPL18 GNG5 SLC25A13 THADA PIGS PNP PSMA7 ITPA PABPC4 ABHD14B CNPY4 LRRC8D EIF3M CDK4 APMAP COMMD9 CPSF6 BLVRA XRCC5 ERP44 TXNDC17 DPP3 PARP9 PPP1CC GYG1 BRPF1 CBX8 GSR DDX39B AURKB HP CARHSP1 DHX9 DHFR SERPINA3 HEXA COPB1 MRPL49 SRR COPA IKBIP LAMP2 TAGLN2 C1QA PSMD11 RUVBL2 HNRNPR SRSF10 MSN RHOC LMAN2 PSMC4 CNN3 EGFR HSD17B11 BPNT1 CD14 CTNNA1 TMED2 FERMT2 CDH2 A2M YWHAQ AKR1B1 IFI35 SNX7 QSOX1 PDIA3 DERA TMEM43 ERH RCN1 FBP1 MYL6 BCKDHB SEC13 CHI3L1 PLCD1 AQP1 PPIB LTA4H LSM2 SNRPD3 HNRNPA3 BCLAF1 TPP1 ORC4 TPRKB GANAB JAGN1 PRCP C1QB DYNLT1 SLC12A9 EMILIN2 IDH1 PLXDC2 PPP1CB COPG2 RPS16 NUP37 GOSR1 PARP1 SF3B4 REXO2 ITGA6 RPS2 BTF3L4 CAPZA2 DDX3X ACOX3 RUVBL1 UBE2H SSR1 RDX CLIC4 SNX2 SERPINA1 DARS2 RNH1 HMGB3 TRAF6 PDIA6 CANX ANXA2 UBA2 SCCPDH USP8 SNRPE CALR RPS5 BZW1 UBE2L6 TSN HNRNPU PGM3 GGT5 NUP85 TRAM1 CCT5 TRIM28 EFTUD2 PIGU VAV2 VAT1 PAK2 KHDRBS1 RNASEH2A TKFC RPN1 CLU PGAM2 LRRC59 EMC3 CNIH4 MRPL3 EIF3B GSPT1 TXNDC5 U2AF1 PRKAG1 BBOX1 SUMF2 CD44 HNRNPUL1 PSMA2 RAB5C SNTB1 FNTB HSP90B1 DDAH2 ANP32A PARS2 SERPINB6 DHX37 RPL22 SEC14L2 RBBP4 TMED7 HNRNPA2B1 STK38L FBXO21 MAPRE1 AIMP1 RNASE6 TIGAR AIF1 COMMD2 MIX23 SNRPD2 SERPING1 NUP43 GGACT IFT25 PRKCSH HNRNPAB MOSPD2 PGPEP1 LAMTOR3 LRWD1 LAP3 GSN RPS19 AKR1A1 HADH DHRS7 SLC27A3 NUDT12 LGALS3 NADK2 RCOR1

Column: mmc6.xlsx-Intersection_molecule-SDCBP
Genes (39): RPN2 RCN1 GSN FBP1 VAT1 VWA5A CD44 U2AF2 LAMTOR3 LAP3 PDIA3 GLB1 TPP1 CNPY4 EMC10 LPCAT1 C1QB TRAM1 P4HB DDX60 ACTB LSM5 PFN1 PSMA2 PLXDC2 CANX LRRC59 COTL1 PDIA4 HSPA5 RPN1 AQP1 GANAB PRKCSH VSIG4 EIF4G2 CD14 TPRKB ANXA5
